Source: Rummagene, which extracts columns of genes from supplementary tables. Genes are given as human symbols even where the study used another organism, and not in the table's order.

Genes (2376): ABHD10, RAB5B, HDHD2, PURA, CAMK2G, SLC25A12, MT-ND5, RTCB, CDC42BPB, PDAP1, TBCB, TWF2, GLUD1, SEPTIN5, GRIA4, PLPBP, SCN1A, TMEM14C, PICALM, TOMM22, ACAN, NPTN, ABLIM1, AK4, CPE, CASKIN1, CACNA2D3, DDX6, MDH2, TARDBP, TMEM65, RASAL1, ERLIN2, MLST8, CAPZA1, DNAJC11, PPFIA3, SYNGAP1, MLEC, DIP2B, C1QC, GPM6B, CTNNA2, RAPGEF2, GDAP1, CAMK2D, PRDX5, SCAMP4, ITGAV, GMPS, BCAN, PDK2, EIF4B, STX16, PCK2, SEC23A, PSMD12, SLC30A9, TJP1, ENOPH1, UBA1, SLC38A3, PRKCE, GRHPR, SDF4, UQCRQ, PGAM1, IGSF8, MRPS2, ITM2C, PTPRS, ATCAY, ADCY2, RACK1, SNCB, GNAO1, LYPD1, GRIA3, PIN4, HMOX2, RDH14, HPCAL4, NDUFS3, DNAJB6, PTK2B, UBE2K, CX3CL1, UBE3B, POR, BMPR2, ACADSB, WNK2, ATL2, RANGAP1, VCL, CADM3, TMEM33, PPP2R5A, APOOL, KLC2, ADGRG1, TOMM20, MAP2K4, DAGLA, SH3GL1, THEM4, ATG7, MAP7D2, SEC22B, PEA15, TST, PEX14, EEF1A1, BSG, OAT, HPRT1, OGDH, FAM120A, TIMM13, SUPV3L1, SH3GLB2, ABHD11, PEX5L, NDUFA3, NLGN1, DDAH2, OGT, ECHDC1, CSNK1A1, RAC1, DDT, MYL12B, SDR39U1, AK1, RPL27, LMAN1, THNSL1, RPL24, RHEB, GIT1, ATP6V0C, GLRX3, WIPF3, SCCPDH, SFXN3, VPS29, AUH, KCND3, ACADM, NDUFA10, DSTN, SYNGR3, ZDHHC17, UBQLN2, EXOC6B, PSMC4, ACP1, RDX, SIPA1L3, QKI, FAU, SFXN1, FECH, VAPB, KLC1, GOLGB1, ATIC, SCP2, ATP5PB, AGPAT4, COX4I1, CTBP1, EIF4A1, HACD3, KCNB1, LMAN2L, CNTNAP1, RAB35, FKBP1A, HINT1, ABAT, HSD17B4, CSE1L, SPRYD4, RPL22, NLGN2, RPS21, VTI1A, CCT4, BAIAP2, CCT8, NCALD, OSBPL8, ST13, RPS6, ACSL3, TWF1, PACS1, HPCA, RAP2C, PSMD1, CD81, PSAP, GABRB2, RPS4X, S100A1, AAK1, SHANK2, VPS51, GRK6, CYP46A1, KIF21A, FRRS1L, KIF5C, GNAI2, ABCG2, LMAN2, PCDH1, PPP2R2D, PSPC1, TUBGCP2, PPP1R12A, SV2B, PTP4A1, DCTN3, SLC4A4, NUDC, DNM1, UGGT1, TPM1, AGPS, GRM5, GDI2, LRRC57, SV2A, TTC9, XPO1, GMFB, RUFY3, ZER1, DGKG, NUMBL, OTUD6B, DNPEP, RPS20, NCAM2, SLC25A1, NDUFB6, CLTA, F3, GLOD4, PPIA, GLS, GPD1L, SHANK3, ATPAF1, RPL35A, HSPH1, EVA1A, UBE2L3, AGAP3, RAB2B, PSMB3, PMPCA, ADO, NHERF1, COX6A1, MINK1, PPM1F, COPS7A, DOCK3, SLC9A6, RAB2A, DMAC2L, MBOAT7, GLTP, PRUNE1, SLC30A1, SSR3, KCNA2, MT-CO1, MAL2, ARHGDIA, ERI3, HSD17B10, ADAM22, DLST, FAR1, RAN, MAP2K6, GPRC5B, PRDX4, PCCB, PGK1, SCARB2, PRKAR1B, WASL, ACADL, CLIP2, NARS1, DCTN6, ARHGAP32, PPP2R1A, MRPS23, PDCD5, GMPR, AARS1, PLGRKT, ASPHD2, ACADVL, NLRX1, RALA, ARMC6, ARHGAP26, SCRN3, MPP1, CADM4, LDHA, VCAN, CA2, WBP2, NT5DC3, ABI1, ATP1A1, TAPT1, NOMO1, ATAT1, MARCHF5, HSPD1, GRM1, TMED10, EMC8, RABGEF1, VKORC1L1, GNA13, MACF1, SEC11C, SORT1, DGKB, COPS3, PEF1, KCNJ6, PSMD13, WDR47, ACTR3, TMEM132B, ALDH6A1, KCNC2, OGDHL, PSMB5, NEDD4L, RPS28, RDH11, SORBS2, MRPL24, NPTX1, KALRN, MLF2, SDC3, CPNE6, GPD1, GPC1, KCNA3, SORBS1, FABP3, MLYCD, STX12, GNAL, ECH1, MSRB2, CAMK1D, PPP3CB, PRKCB, PDXK, PRKACB, VPS52, ADAM11, VPS16, TIMM22, SDHA, TFRC, CISD1, MAP2, NSFL1C, ALDH2, ABHD14B, ARHGEF2, CNDP2, OSCP1, DCC, CELF2, SLC25A4, CACNG2, FSCN1, CRAT, MYH9, CTTN, FLOT1, CS, M6PR, AGL, SLC22A23, SEMA7A, TMX1, DNAJC3, SCG2, RHOT2, RAB24, ALDH1B1, FAM162A, IRGM, ACTR3B, LETM1, ATP5PF, RANBP1, MFF, DNAJB4, ABR, VCP, CALR, YARS1, CTNNB1, AQP4, CSPG5, VAMP2, CORO1C, CCSAP, GRIN1, KCNMA1, MPP3, RHOT1, SLC17A6, VCAM1, ALDH7A1, DPP10, ATAD1, ACOT2, CAMKK1, NT5M, KCNJ11, ACLY, LGI3, PCMT1, PLPP3, RPS25, RPS24, SLC18A2, CLCN3, PRKACA, DLG1, HPCAL1, PCYT2, NMT1, DCTN5, AKT1, DTNA, CYSTM1, IQSEC1, SPG7, DHODH, CNKSR2, PRDX2, EXOG, PRKAR2A, GSK3B, COX5B, ESD, NDUFA2, STARD3NL, AKR7A2, MYCBP2, PFN1, PLCH2, QDPR, HOMER3, ALDH3A2, OPLAH, KRT6A, GATD1, PTPRG, RANBP9, COQ6, DAGLB, RRAS2, SLC25A23, PSMA7, STX8, BIN1, SLC4A8, ARFIP2, PSMD11, PRMT1, CACNB4, DDOST, KCTD12, SGTB, TRAPPC4, EIF3D, KIT, CHMP6, TOM1L2, CACNB1, AK2, MDH1, TOMM40, AGPAT5, COX15, SULT4A1, CD82, TUBA1A, AKR1A1, RABGGTA, VGF, CCS, HSPA4, USP46, ARHGAP39, HSPA13, MRPL39, BPNT1, FBXO41, TPP2, AHCY, VLDLR, KCNIP4, TRAP1, AKR1B1, AP3D1, RAB33A, CALU, TARS1, ATP2B2, HDAC6, KCNA6, CNTNAP2, CORO2B, NFU1, RPL7A, EXOC3, TUBB2A, CEP170, COX6B1, PPID, SLC25A20, DNM1L, ASAP1, SLC7A5, CMTM5, SH3KBP1, NAPG, IQGAP2, GRPEL1, OMG, ATP2B4, RAB11B, TECPR1, GOLGA7B, SLITRK5, ARPC1A, SPARCL1, CHP1, ABRACL, DGUOK, GABBR2, MIGA1, NPDC1, DOC2A, TFG, PGP, EDC4, BOLA1, SLC39A10, SLC5A3, RPL3, ITSN1, CNOT12, ERLEC1, FARSA, PAIP1, DPYSL2, FN3KRP, DAAM1, SLC9A1, UQCRB, SPTBN2, BCAP31, PDHB, SLITRK1, TRIM3, ATP1B3, ASAH1, ALCAM, EXOC8, PTPRD, CRNKL1, SRCIN1, MRPS30, GET3, VARS1, ACTR1B, CCT7, CTNND2, GOT2, SRM, RPS2, KCNJ3, KCTD16, AIFM1, PPP1R7, PI4K2A, SLC32A1, KRT2, ACTN2, YKT6, GRIPAP1, SPCS1, GSN, MSRA, RFTN2, COQ8A, PLPPR4, NEFH, OCIAD1, VDAC2, STUB1, RIMS1, TFAM, ARL15, ATP2A2, TXN2, CCNY, TCP1, GFAP, CLCN6, CORO1B, ANXA5, FKBP3, CASK, CEP170B, CUL2, SLC4A1, TTYH1, HSD17B12, BASP1, TKT, AMPH, SEC24C, RPL26, PSMD6, RPL12, ADGRB3, MOGS, CNR1, STXBP6, MT-ND4, TXNRD1, ME2, PRPSAP1, TMEM258, EMC2, MAP1A, VPS45, MT-CO2, MAP2K2, PIP5K1C, RAP1GAP, ADGRL3, GPX4, TNC, LCMT1, EIF2S2, SNX16, UPF1, CUL4A, PSMC6, CDC42, SNAP47, PKP4, SLC4A7, ITPKA, CMPK2, AIMP1, NDUFA9, NPEPPS, CD47, DDX5, CMPK1, ECHS1, KIFBP, PTBP2, CNNM4, UQCC1, RMND1, NEGR1, BDH1, PTPN23, GRSF1, PDK1, NSF, AMPD2, PRKCSH, GJA1, UBQLN1, DLGAP1, SLC25A42, RPH3A, RPS3A, ATXN10, ATP5MJ, TMED9, RAB3B, TRIO, UNC13A, AP1S1, INPP4A, TNIK, OCRL, RTN4RL2, TIMM50, GSTO1, KCNK2, PPP1R9A, ADAM23, TMED2, PICK1, GSR, ELAVL2, BAG6, PSMB4, WDR13, GABRA5, OPA3, DST, ETF1, CDK5, ARHGAP1, STIM1, FAH, HADH, TMEM94, CHMP2A, CYFIP1, CDC37, COX7A2L, SHISA6, SORCS3, SPR, GAK, CADM1, CYFIP2, DCTN1, RPL23, PGRMC2, ACSL1, ATP5MG, NCSTN, RTN4IP1, BUB3, ACOT7, SYNJ1, HTT, LGI2, MIA3, RIMBP2, PSD, PIK3R4, DLGAP2, ATG9A, SEPTIN6, PALM, SLC12A6, GNAI1, PPP6C, ITFG1, SLC25A22, ACTG2, KIF5B, PI4KA, ARHGEF4, VPS26B, PLPPR2, ROCK2, MAP2K1, SLC8A1, TOLLIP, RAB6A, RAPH1, NUDT16, EPS15L1, NEO1, RTN3, ISOC1, CPOX, RPL38, TJP2, DDB1, GPRIN3, RGS12, YWHAE, PGAM5, EPHB2, DNAJA1, SLC22A17, CAD, SEPTIN3, CCT5, DIRAS2, APOO, TRAPPC1, HNRNPC, GNAS, RPS16, BSCL2, AP1M1, OCIAD2, SNPH, MGLL, DNAJC6, SND1, TUBA4A, SEC31A, FASN, NDUFA8, ACSF2, DLGAP3, ETHE1, NDUFA5, ABHD6, CAPZB, GUCY1B1, RPL17, ADCK5, STRN3, MRPS21, FKBP4, SNX30, DCLK2, SNX1, DNAJB11, NECAB2, ETFB, RUVBL1, TBC1D24, PPA2, TXNDC12, CNN3, NLN, PRXL2A, PNPLA8, PIP4P1, MADD, SLC39A12, TOMM40L, CAPNS1, SYT2, CAMKV, H4C1, NUCB1, APBA2, DIRAS1, SLC1A2, CAPN5, LASP1, NAMPT, CHL1, LYRM7, ERO1A, ADSS1, COPS6, FMR1, SSR1, SCN2B, COTL1, NIPSNAP3B, MT-CYB, RPL10A, RAP1GDS1, ACHE, CC2D1A, STRAP, RAB39B, LDHB, ANKS1B, UQCRFS1, SNX4, PRRT1, MAOB, SYN1, EPN1, ELFN2, MTMR1, OSBPL10, PPP2R2A, SYT3, CADM2, PALM2AKAP2, COPZ1, IDH3B, SPEN, YWHAG, HDLBP, AGFG2, PPP1CA, GSTP1, CD44, MTX1, SCFD1, COPS4, PPT1, CIT, MDP1, KEL, PGS1, ATP8A2, HSP90B1, INPP1, IDI1, FBXO2, MMAB, PLXNA2, RPL36, HSPA8, TMX2, MAPK1, SEMA4B, TMX3, CAP1, SLC25A11, CKAP5, USP5, ACSL4, PLXNA4, EIF5, SNX12, SLC8A2, RPL7, MMP17, MPDU1, KCNJ4, CDH2, ARL8A, ARVCF, MTCH1, TTC7B, SEMA4A, ARMCX3, DNAJB14, PDPK1, ACP2, ATP6V1B2, PAFAH1B2, HSD17B11, CAMK2A, NF1, PIP4K2B, DRG2, ERMP1, GNA11, ARL8B, ACOT9, PACSIN3, PEX11B, TTC1, ATP6V1G2, SLC7A14, IMMT, SLC1A3, NISCH, RPLP2, ALDH4A1, PSMC3, DBT, GNG7, FMNL2, RASGRF1, KCND2, MCAT, HSD17B8, GSK3A, DNAJC5, OLA1, CST3, TPM3, SUCLG2, EIF4E, SLC25A25, CACNG3, AGAP2, BCKDK, PREPL, BAX, NDEL1, SPRYD7, MCU, FH, PEPD, BCS1L, NCKAP1, RAB1B, HSPA12A, HIBCH, LRRC8A, PIP4K2A, NAP1L4, SEPTIN11, GDI1, CARMIL2, MTFR1L, DAAM2, ATP6AP1, RPS3, NEFM, HIBADH, ANK2, COPA, UBE2N, EXOC4, VTA1, NDUFS6, EXTL2, AP2A2, RPL5, IARS1, LRRC8B, TRAPPC9, SFPQ, PDIA3, ACSBG1, SNX5, EEF1G, TUBB2B, STT3A, RPL9, MAG, ABHD16A, MRPL4, PTPRN, NDUFA11, PITPNA, ATP6V1H, FDXR, SRGAP2, ATP5F1A, SPTBN1, TTC19, SLC30A3, S100B, EEF1A2, SUCLA2, TRPV2, PCDH9, PDP1, ENTPD2, MAP4K5, GABRA2, SLC6A7, NAPB, FNBP1, PRR36, EIF4A2, CNTN2, COQ5, CACNA1E, LRFN2, GPX1, CSNK1D, APLP2, SFXN5, COPS2, ANKMY2, FAM120C, SYT5, CALM1, LYSMD1, ADD1, COX5A, GLO1, APPL1, STOML2, PPA1, FXYD7, PKM, ACSL6, NFASC, PTCD3, ECI1, TPPP3, VAT1, CCT3, PABPC1, ARRB1, NRBP1, PGM2L1, PRICKLE2, COA3, RNF11, ALDH18A1, BRSK1, LETMD1, ATP8A1, FAAH, ZFYVE1, DGKZ, UQCRC2, CAPN1, DNM3, ARHGAP21, MARK2, UBAC2, GABRG2, PCSK1N, TIMM44, WDR77, PRAF2, RAB5C, RGS17, HYCC2, ICAM5, NDUFS8, USO1, UGP2, STIP1, BCKDHA, PPP2R5C, AP3B2, ACP6, HSPA2, VPS53, EIF2S1, GTPBP1, KIF1A, MTDH, CORO1A, MRPL49, PDK3, CAPN2, FKBP1B, GNG13, ARF6, TNPO1, EPB41L2, ATP5F1C, EIF5A, PSMA3, ANXA7, BRSK2, ATP5F1D, AK5, GSTM5, KIFAP3, PSAT1, DECR1, COXFA4, ATP1A3, ARCN1, ATP5MF, SHOC2, ACAA2, BAG5, HOMER2, SERBP1, DPYSL3, ATP9A, BPHL, INPP5A, EPDR1, BRAF, ADD3, RAB11FIP5, AGK, SCAMP3, LSAMP, ARL6IP5, ROBO2, HNRNPD, SLC24A2, AK3, SCAMP5, PSMB2, FXR1, TMEM126A, PFDN6, ARPC3, WIPI2, MRPS28, COPS8, SCN3A, PSMB1, CBR3, ERP29, SORL1, ASPA, SEPTIN9, PLXNA1, CPT1C, CDK1, LCLAT1, CPNE7, PYGM, SLC35F1, PLEKHA1, SERPINE2, LIN7A, PIP4K2C, KIAA1671, KTN1, AGPAT1, ABCD3, S1PR1, ATL1, PCCA, LRRTM1, CFL1, RTN1, HAGH, CA4, HSDL1, HSPE1, AP1B1, KCNQ2, ITM2B, AP2A1, NAXD, RPS27, ABCB8, GGT7, DYNC1LI1, PLEC, RTN4, PFKP, NTRK3, HYOU1, ENO1, RPSA, TIMMDC1, XPNPEP1, ATP1B2, SLMAP, SCYL2, ATG3, STX1B, MAOA, RIC8A, EIF4G2, PREP, RBSN, STIM2, CKB, NCAM1, UBE2V2, DMXL2, CADPS, MRRF, SLC25A10, DARS1, VDAC3, RAB21, MICU3, SKP1, ACAD9, MT-ATP8, PPP3CA, PMPCB, BECN1, LXN, DHX30, UBA5, PHYHIPL, NAP1L1, AGPAT3, ITPR1, AP1G1, MTX2, ELOB, ARL3, TPD52, EIF4G3, SORCS2, MRPL58, RIDA, CAPZA2, TMEFF1, CNRIP1, VTI1B, NBEA, FLOT2, RBBP7, SYAP1, DLG3, VAMP7, TM9SF2, CBR1, SH3BGRL, OPCML, PACSIN2, LRPAP1, TDRKH, HEXA, BSN, KRAS, CYB5A, RAP1A, WDR7, EIF3B, CSNK2A2, NDUFAF3, HAPLN1, MIMS1, PAK1, JUP, RAP2B, SNX3, ADGRB2, SEL1L, GNPDA1, CRYM, GNAZ, HARS1, IDH2, FOLH1, DAG1, MBP, COQ7, ISLR2, CDS1, ATP6V1G1, NGEF, PDIA4, CAPRIN1, ANXA6, PPP2R5E, SEPTIN8, MYO5A, MIEN1, PTPRA, FMN2, PDCD10, ACYP1, SPTB, GRID1, PAK2, EEF2, HSPA5, PDHA1, TM9SF4, FARP1, CAB39, PRXL2B, CRYZL1, EPHB3, HNRNPAB, SVIP, SLC25A18, PFDN2, PSMD3, RYR2, NDUFB10, ABHD3, TUBB4A, LRPPRC, GRM2, HACD2, WASF1, SPTBN4, SRGAP3, REEP2, SNCA, ATP5ME, NDRG2, IQSEC2, RAB14, CLU, PSMD7, PLP1, DHRS4, CHCHD6, FABP5, PDPR, TMEM121B, CCDC51, SUCLG1, ARHGAP35, LIN7C, RPL14, TAOK1, STAM, SARM1, PTPMT1, RASGRP1, SNX6, NAPA, SYT1, CUL3, WDR1, TENM2, ATP13A1, MARK4, DAP3, ATP6V1E1, ASAP2, TSN, SLC6A17, PTPA, TSFM, CLDND1, LACTB, GABARAPL2, ME3, ME1, SLC2A13, NIPSNAP1, NWD2, SYT7, HCCS, GLG1, PPIL1, MTARC2, GRIN2A, ATP1A2, FAM177A1, AIP, WDR48, GRIA2, TOMM34, DCLK1, GNAQ, NRXN1, MTFP1, MEST, TIMCC, DNAJC13, CRTAC1, MAPRE1, DUSP3, TMEM109, SDHC, GLRX, CLYBL, FRY, SVOP, PON2, TECR, ACOX1, EHD3, TSPAN9, SLC4A10, SERPINI1, MCRIP1, RAB11FIP2, LAP3, WFS1, GDE1, CDK14, IDH3G, COMT, MYO6, RAP2A, ARMC1, IL1RAP, JAGN1, RETREG2, TAMM41, NDUFB11, SLC25A3, DLGAP4, PSMD14, SUGT1, DNAJC19, ARF5, CRMP1, PSMC1, NECAP1, CRYZ, ECI2, CDH13, STX6, MTOR, GPD2, SURF4, ATP6V0A1, L2HGDH, TXNL1, CNP, ATP5F1B, PACSIN1, SOD1, CSPG4, SNTA1, GABBR1, FYN, FIS1, NTM, HCN1, NDUFS4, SYP, PPIB, HK1, RPS19, TPPP, SLC16A1, LTA4H, EPHX1, SLC6A11, REEP1, GCN1, HARS2, ARHGEF7, EIF3G, PTRH2, ERGIC1, MSN, PGM1, CCT2, RAB23, KARS1, GFER, MGST3, SACM1L, TMX4, VPS13C, GADD45GIP1, NAXE, RNF14, FAM171B, NRCAM, MAPRE3, PSD3, NIF3L1, FABP7, COX7A2, GAL3ST3, DYNC1I2, HNRNPM, TMEM47, CYB5B, RAB4B, CCDC90B, LYPLA1, RPL13A, LONP1, DOCK9, ACTBL2, SLC25A44, AGFG1, NDUFB5, SCN8A, CLPB, RPS15A, LGALSL, NONO, EIF4A3, TMEM175, NDUFA12, ETFA, NDRG4, KRT1, SLC44A1, SLC12A2, EPS15, STRN, LMTK2, P2RY12, RPL8, KCNN2, ARPC2, ARPP19, EPB41L3, TMEM63B, TRIM2, CPNE1, VAPA, TNR, PHB1, ACO2, THY1, CPLX1, MICOS13, FAF2, EIF4G1, RPS23, PCYOX1L, APOE, AHCYL2, BLVRA, GAA, USP9X, NDUFB4, SLC13A5, PRDX1, SLC44A2, PPP1CB, GPRIN1, BLVRB, VPS33B, RAB26, NECTIN1, NLGN3, PSMD5, ENO2, NCEH1, IRGQ, SIPA1L1, STX7, HAX1, PSMD4, PA2G4, RPL18, RHOG, REEP5, TLN1, COASY, STXBP1, CTTNBP2, RAB12, ADGRB1, USE1, IGSF21, NDUFA1, DNAJA3, ARHGEF6, VPS26A, PRPSAP2, TPT1, EIF3E, NRP1, FIBP, MYEF2, EDF1, DLAT, MCEE, ARPC4, FAHD1, CSNK2A1, KCNA4, CAMK4, AP2S1, DPP6, SPTAN1, GABRB1, ABCE1, MCCC1, CUL5, PRKCG, OXSR1, SYT17, SBF1, HNRNPA1, MRAS, STT3B, ATP5MK, TMEM11, LRRC47, NDRG3, CCDC47, ERC2, GAP43, DYNLRB1, SYNPO, RGS6, GRK2, SDHB, SMAP2, RAB3C, IL1RAPL1, TSPAN2, TXN, MRPS15, CDC50A, S100A13, IDH1, MFN1, BET1L, GABRA1, ALDOC, MPST, HNRNPA3, MAGI2, GRB2, RAB9A, SEC11A, GPM6A, TIMM23, WDR37, ABHD12, NIPSNAP2, ACBD5, LRP1B, LRRTM2, MTHFD1L, MRPL47, LRRC59, CPNE2, ACAT1, YARS2, RPN1, CTNNA1, SNX2, CCDC177, BRINP1, MAPRE2, ANXA11, TOMM70, NDUFC2, MAPK8IP3, DNAJB12, TPI1, IPO7, MPP2, FAM131B, SAMM50, TAOK2, UBAP2L, ASRGL1, PGRMC1, GANAB, NDUFB7, KRT78, RAB7A, CAT, HNRNPA2B1, KCNC1, GFM1, MTCH2, SLC17A7, PRKAR1A, WARS1, SMAP1, SLC6A1, NDUFB8, NADK2, PURG, APLP1, HSPA4L, RPL21, RAB22A, GNL1, NUDT3, CHCHD3, RABEP1, SLC2A3, IVD, HADHA, LYNX1, TMOD2, PLS3, ARHGAP44, SLC25A5, PLCB1, YWHAH, ACOT11, TSPAN14, ATP5PO, MYADM, BCAS3, SIRPA, GIPC1, ENDOD1, CYB5R1, MYDGF, CDH10, PFKL, TRAPPC5, MYL6, PGBD5, PLXNB1, PSMA1, YWHAZ, SRC, CLASP1, CAND1, NECTIN3, PLCL2, PHYHIP, EZR, GOT1, SLC3A2, ERC1, DLG4, NDUFA13, CPNE4, VBP1, PLD3, MAPK10, ALDH9A1, USP14, SYNE1, ASS1, RAB3A, PDE1A, HDHD3, SGIP1, TXNRD2, KRT10, RAE1, VAMP1, EFR3B, ANK1, SIDT1, TALDO1, MAP1LC3A, PMM1, ALB, RAD23B, ATP6V1D, PTGES2, PTPRE, CTNND1, RAP1B, GNB5, VSNL1, RPL4, DPYSL5, PIN1, HCN2, STXBP5, RCN2, CALB2, ALAD, RPN2, CELF4, ATP1B1, TLN2, LRP1, SCRN1, SQOR, RGS14, SRPK2, ADCY9, NCAN, CRTC1, ALDH5A1, COMMD3, SLC1A4, OSBP, DNM2, ENPP6, SRR, VPS13A, ACVR1B, EIF3F, MCCC2, TRAPPC3, LAMTOR2, TMED5, PPFIA2, CCT6A, RPL32, ATP6V1F, HSPA9, P4HB, LRRC7, ARL2, EPHA4, FUNDC2, ATP6V1C1, CADPS2, MIX23, MFSD6, LMTK3, PRRC2C, PTPN9, PDCD6IP, SHANK1, PPP3R1, CUL1, RPS10, DOCK4, TMEM35A, SRP54, CD9, DTD1, ASL, RAC3, MFN2, ITGB1, SLC7A8, GSTA4, KCNA1, RPS11, UNC5C, DGKE, ACAP2, SYNCRIP, NCDN, DLD, OXCT1, ACOT13, EEF1D, PSMA4, LRRC73, PTGES3, PSMC5, ASIC1, PRMT8, VPS35, BZW1, LGI1, PFDN4, EMD, ATP6V0D1, SMPD3, EPS8, CDC42BPA, EFR3A, AKAP7, PSMA2, IPO5, ABI2, FUS, ELMOD1, MAP6, ATP2B1, DDX1, CHRM1, EIF3A, RAB33B, DPYSL4, PPP1R9B, NDUFS2, UQCR10, CTSD, DBN1, VAMP4, ADH5, ADGRL1, AHCYL1, INA, PYCR3, EIF4H, SLC25A24, EPRS1, XPNPEP3, MAP1LC3B, ABLIM2, GRIN2B, TMEM132A, HNRNPL, NCKIPSD, ILDR2, PSMB6, ELMO2, DNAJA4, RMDN1, SH3GL2, ACVR1, NDUFS5, SUB1, SHISA7, SCG3, OTUB1, PTPRZ1, GALNT17, GPR158, LSM12, DDAH1, EFHD2, RPL27A, BOLA2, LMBRD1, LAMTOR1, PAFAH1B1, KBTBD11, ATP6V1A, PCBP1, SET, ALDH1L1, GDPD1, TMEM87A, NDUFS7, EIF3L, SYNPR, LAMTOR3, SNAPIN, SIRT2, UBA3, GSTM1, PDIA6, NDUFV2, RAP1GAP2, CDKL5, FADS2, PORCN, TNPO2, PDXP, HSBP1, DCTN2, SCAMP1, FXYD6, THEM6, HMGB1, DNAJB5, SNX27, PTPRN2, PLCL1, PLXNB2, PPTC7, CSRP1, COMMD9, G3BP2, SCN1B, NACA, GSPT1, RPS9, ARFGAP1, NEFL, GRM3, VDAC1, L1CAM, NRXN3, PDE1B, PITRM1, SURF1, PHGDH, YWHAQ, TIMM8B, GPS1, PDE2A, SNX32, EPM2AIP1, MRPS27, SESTD1, STMN1, AKAP9, ADCYAP1R1, CAP2, TMEM178B, COPS5, DLG2, TMOD1, STRN4, MTCL3, SYN3, FAM171A2, PRKCA, KRT79, SCAI, APBB1, FN3K, ENPP5, SH3BGRL2, CACNA1B, DHRS1, RPL23A, MPC2, THOP1, CAMK1, TPM4, ILK, BRK1, PRNP, BLMH, CDH11, PSMC2, CNPY2, MOG, RAB10, COPB1, ALDOA, ADCY5, MYO1D, MPI, DKK3, HSDL2, EMC1, EWSR1, HINT3, HSP90AA1, DRG1, MLC1, PPM1H, RAPGEF4, HINT2, PTDSS1, VPS41, IMPA1, SEPTIN7, CYRIB, MMUT, DCTN4, MRPL12, CALB1, CLASP2, NDUFB3, MRPS33, ETFDH, NDUFAF4, HTRA2, DMTN, AP3S2, HOMER1, SLC27A4, PHACTR1, GAS7, RIN1, EMB, MICAL3, CAMK2B, SLC25A51, BEGAIN, RPL13, GSTZ1, RBMXL1, PDHX, FDX2, HADHB, PIGK, SYN2, KIF2A, AKAP5, TBL2, UQCRC1, MRPL18, AP2B1, HIP1R, DGKQ, ACTN4, NELL2, ARPC5L, PRODH, DAD1, CNIH4, OSBPL1A, COX6C, PLXNC1, GNPDA2, ROGDI, MYO18A, KCNAB2, EEA1, MYH10, DMD, NDUFB9, EXOC1, PDCL, MAP1B, OPA1, ABCB7, POLDIP2, IQSEC3, TUBB3, VAT1L, PPP6R1, POMGNT2, ZYX, VIM, CLPP, PPP1R21, ASNS, ACTN1, TPD52L2, HNRNPK, RAB6B, CYTH2, PSMD2, TUSC3, XKR4, APMAP, GABRB3, GNB4, LRRC4B, CSNK2B, MNMIP1, C2CD2L, CNTN1, STXBP3, PDCD6, UQCR11, DYNC1H1, PHB2, HSP90AB1, SYT12, MAT2A, MT-ND1, PSMA6, LANCL1, ABCF2, ATP2B3, SOD2, CNNM1, SLC12A5, RPS13, DTYMK, SLC6A9, OLFM1, BCAT1, GDAP1L1, STXBP5L, UCHL1, TXNDC5, RAB3GAP2, PCLO, NDUFA6, HNRNPR, PFKM, CD200, NEBL, CLTC, COQ9, YWHAB, VPS28, PCDHGC5, NCS1, SLC25A46, RUVBL2, RGS7BP, SPECC1, EXOC2, SLC12A9, RAB4A, FARSB, MAP1S, HRAS, TIMM9, RAB15, PPME1, LRFN1, VPS11, CDIPT, GLUL, RMDN3, CPNE5, RWDD1, HEXB, GRIA1, GPR37, MT-ND2, SEPTIN4, STK24, IPO9, AFG3L2, SSR4, RASA1, SNAP91, KPNA3, PRDX6, LNPEP, MANF, IARS2, CRKL, NDUFS1, ADCK1, AP3M2, NDUFAF1, PFN2, ELAVL1, SCN2A, OXR1, PLCXD3, RGS7, PPP2R5D, RUNDC3A, RRAS, STMN2, ADAP1, ALDH1A1, RPS14, MRPS22, NRXN2, HEPACAM, GLDC, LSM14B, LLGL1, CPEB4, RPS8, PITPNM1, SLC5A7, MAP4, IQCB1, FXR2, RPTOR, GPI, RARS1, ASPHD1, PIGS, LRRC8C, AFDN, FAM81A, NOS1, CACNA2D2, UBE2O, ACO1, PTPRJ, MECR, NCK2, CACNA2D1, PCBP2, B3GAT3, CANX, TENM4, ANK3, CYC1, SPHKAP, C1QBP, TAGLN3, CRK, SLC25A27, COMMD4, ADGRA1, CYB5R3, EHD1, PAICS, RAB18, NCLN, CACNA1A, STX1A, EPN2, ACYP2, RAB5A, CRYAB, ARPC5, CIRBP, SHISA4, KPNB1, PRKAR2B, NDRG1, NPTXR, SLC14A1, GPHN, GDA, RPL10, PRDX3, PGD, TUBA8, UBE2M, IDH3A, SYNGR1, EXOC7, ASTN1, KCNJ10, UCHL3, ACTR2, NDUFV1, PCYOX1, PGLS, AP2M1, EVL, PRMT5, LAMP2, LANCL2, DYNC1LI2, TUBB, EXOC5, GOLGA3, CNOT1, GRM7, ADCY1, SNAP25, CACNG8, PYGB, PEBP1, MAPK3, ZW10, TRAF3, SEC14L2, ADD2, MAPT, MTHFD1, RPLP0, DCAKD, NFS1, KGD4, PYCR2, RNPEP, MAP4K4, NDUFA7, LINGO1, DHRS7B, ARFGEF3, SH3GLB1, AHSA1, TUBB4B, SLC2A1, TSG101, RGS20, PTPN11, CKAP4
Column: 41380_2021_1140_MOESM2_ESM.xlsx-protein_data-Unnamed_4; 41380_2021_1140_MOESM2_ESM.xlsx-protein_data-Unnamed_5
Caption: By using the SWATH-MS acquisition approach [2**1**]  Supplementary data 1 (Dataset 1)

Paper: PMC8760046
